Paper: PMC4673998
Source: Rummagene, which extracts columns of genes from supplementary tables. Genes are given as human symbols even where the study used another organism, and not in the table's order.

Column: cam40004-1705-sd6.docx-0-Gene
Caption: were increased at least twofold and 90 transcripts were downregulated to at least 0.5-fold (**Table S2**)
Genes (164): EFNA1, BRIP1, KTN1, ZNG1F, FZD5, GADD45B, ICAM1, ANGPTL2, CSF1, THSD7A, CALB1, CSRNP3, GFAP, FKBP1B, B3GALT2, SLC18A1, PTP4A3, VWA5A, SERPING1, TBC1D22A, TRIM23, S100A10, IRF9, BLVRB, APC, RIF1, ASPM, CCNE2, TAGLN2, ZNF112, ARID5A, C1R, FOS, BRCA2, MTHFD2L, GDF15, ZNF267, HAPLN1, ID2, MAOB, LY96, TWF1, ITGB3, PPL, HLF, TNFRSF21, FXYD7, CNN1, RFTN1, TAF9B, ETAA1, SMCHD1, FXYD5, PLAAT3, P4HA2, PTCH1, HNRNPH1, BLZF1, MAP3K6, DEPP1, SLC2A14, CEBPZ, CENPE, ZZEF1, USP1, ATG3, SMC3, WASHC4, MIOS, PLAU, HLA-B, MACROD1, CHST8, CEBPD, AASS, OXCT1, BATF3, RECQL, SBNO2, PRKAA1, GAP43, THUMPD1, LGALS3, MNS1, SRSF10, DMXL1, SLC67A1, BCLAF1, ANKRD12, PLD1, CDH6, NCAPG, RBL1, IFITM3, GALK1, F3, SERPINE1, PTPRF, THOC1, ARL4C, NPPA, ARSJ, IGFBP5, OTULINL, A2M, PNN, CENPF, KCNF1, SERPINB2, GRB10, USP15, ZNF235, ESF1, KCNJ8, SERPINA3, CHORDC1, MRC2, C1RL, CD44, EMP3, AK1, R3HCC1L, SUPT20H, CA2, SPP1, PPIG, ZC3H15, HLA-C, PTBP2, NEDD9, IL13RA1, NNMT, AGT, RESF1, CAVIN1, KRIT1, MATN3, STAG2, PDLIM4, CYP2A6, CLU, SFXN3, SUV39H2, MON2, IQSEC3, STAT3, ZNF107, SIK1, MAPK11, SLC2A3, TENM4, ATF3, CHST2, ACOX2, SOCS3, KIF20B, IFITM2, ZNF180, BHLHE40, PTGS1, HMGN5, PUS7L, ACHE, BBOX1

Column: cam40004-1705-sd5.docx-0-Name
Caption: complete list of the chemokines/cytokines for each cell line and condition is presented in **Table S1**
Genes (45): IGFBP4, IFNG, CCL8, CCL1, PIGF, IL10, NTF4, CXCL9, FGF6, IGFBP3, CCL13, CCL17, IL7, FGF4, EGF, IL5, GDNF, FGF9, CXCL10, IGF1, CSF1, MIF, IL3, NTF3, CCL2, VEGFA, TIMP1, FGF7, IL4, KITLG, TNFSF14, CXCL5, IGFBP1, TNF, BDNF, CXCL13, IL13, IL2, CCL5, HGF, IL6, LIF, LTA, IL15, CCL7

Column: cam40004-1705-sd7.docx-0-Upstream_Regulator
Caption: to identify Upstream Regulators of the 112 GSC transcripts that were increased in coculture (**Table S3**)
Genes (8): IL1A, IFNG, IL1B, IGF1, TNF, IL6, AGT, STAT3
